Paper: PMC6855437
Gene lists read by software from the paper's tables and supplementary files (Rummagene). Names were converted to human gene symbols, whatever the organism studied; row order is not kept.

Column: pone.0223955.s001.docx-0-Gene
Caption: A large number of up-regulated genes at 6 to 18 hpi are interferon-stimulated genes (**S1 Table**)  Differential expression (fold = infected/non-infected) with a false discovery rate (FDR) less than 0.05 at one or more time points and the averaged expression level (Exp) of interferon-stimulated genes and IL6 between infected and non-infected macrophages at 3, 6, 9, 12, 15 and 18 hours post infection.(DOCX)  Click here for additional data file
Genes (20): IFI44 MX2 IFITM1 OAS1 IDO1 IFI27L2 RSAD2 IL6 IFIT3 ISG15 ISG20 IFIT2 MX1 RIGI IFIT1 IFIT5 IFI44L IFITM3 HERC5 IFIH1
